Paper: PMC11300309
Gene lists read by software from the paper's tables and supplementary files (Rummagene). Names were converted to human gene symbols, whatever the organism studied; row order is not kept.

Column: fnins-18-1404377.nxml-Table_3-Protein
Genes (9): CX3CL1, HAVCR1, HGF, IL18, IL1RN, MMP3, PRL, TEK, VEGFD

Column: Table_1.XLSX-ST1-Supplementary_Table_1_LDSC_heritability_estimates_of_plasma_protein_GWASs
Genes (62): ADM, AGRP, CCL2, CCL20, CCL3, CCL4, CD40, CHI3L1, CSTB, CTSD, CTSL, CX3CL1, CXCL1, CXCL16, CXCL6, EGF, ESM1, FABP4, FAS, GAL, HAVCR1, HGF, IKBKG, IL16, IL18, IL1RN, IL27, IL6R, ITGB1BP2, KITLG, KLK11, KLK6, LEP, MB, MMP10, MMP12, MMP3, MMP7, MPO, PAPPA, PECAM1, PLAUR, PRL, PTX3, REN, RETN, RNASE3, SELE, SELPLG, SIRT2, SPON1, SRC, TEK, TF, TNFRSF11B, TNFRSF1A, TNFRSF1B, TNFSF10, TNFSF11, TNFSF14, VEGFD, XPNPEP2
